Gene lists read by software from the paper's tables and supplementary files (Rummagene). Names were converted to human gene symbols, whatever the organism studied; row order is not kept.

Genes (2288): GALNT5, NTAQ1, MAGEB2, PRG2, DIRAS3, MGAT2, EPHX1, TCF4, CALB1, CFLAR, EPS8L2, IER5, SLC38A6, NLK, DAG1, ARHGEF2, TEC, RASSF5, PACS2, CD3G, ZNF613, PRKCA, RNF38, MIB2, AKAP12, TRPC4AP, TMC6, MPZ, APOC1, AOPEP, VPS16, ZNF175, RADX, GTPBP2, PALS1, ZNF229, OSTM1, TMT1A, SH3BGRL2, ARL2BP, ACER3, RCAN3, ELMOD2, RBM47, NCOA7, ERAP1, TRDN, NHLRC3, FNDC10, DENND5B, PSME1, TTYH3, EGF, C6orf47, NPTXR, TUBB1, MEIS1, GIPC3, IFI27L2, KBTBD8, PRCP, ZFP82, KCTD11, AARS1, FUCA1, MFAP3, MLLT3, CCDC152, HDDC3, PGAP3, PEX7, CD36, SMIM29, TMEM63A, NRROS, ST6GAL1, IRS2, PLBD2, CABLES2, ADAM8, CD52, EFEMP1, B3GNT8, ELAPOR2, STARD3, ENDOD1, TSEN15, CEMIP2, TPM4, IFT46, ERMP1, IFTAP, OXLD1, ELOVL7, ZBTB18, ZNF594, ZNF627, MSRB1, HS6ST1, IRS1, TCTA, HDAC6, PPP2R5A, RGL2, RNF146, ENTPD7, PDCD4, CEP120, TRPM2, SRGN, SHKBP1, NCALD, TRAM2, SLC30A6, TMOD2, ZBTB34, LMNA, ZDHHC21, SLC12A6, NAGK, POLR3GL, MAP2K5, SNN, GLB1, TIGD7, PIGX, LY96, RAP2A, DENND1B, PAN2, PCTP, MFHAS1, STARD4, TMEM219, QPRT, ATP2B4, GXYLT2, EPHX2, HEXB, SSX2, HINT3, PLEC, HOXB6, RAC2, HPS1, BBS7, TLE4, ETFB, ELMOD3, RHOH, NDC80, KIF21B, SLC60A2, WBP1L, ZNF331, NRIP3, LPIN1, INHBE, ABCC1, PLD1, NME7, PPP3CA, PLA2G15, FANCG, TOB1, MAFF, VAV1, ETHE1, DOCK11, FMNL3, ZNF550, CREB3L4, CREBL2, EHHADH, TNFAIP3, SDC4, SCN2A, GMPR, PIM3, TMX4, EPAS1, MGAT5, FRMD8, EPHB6, ZNF738, TRPC1, CASP8, ZDHHC12, LCP2, FAM220A, LPCAT1, CNPY3, PPOX, BTG2, MYO16, ANO6, IL17RB, ADGRB3, VCX, DTX3L, PNPO, SLC27A6, SH3BGRL3, BRD3, ZNF433, NPC2, WSB2, MCUB, PRDX5, RETSAT, AKR1B1, ERO1B, ANXA1, LCP1, TNFRSF12A, NCKAP1L, ZNF845, AGBL5, ERI1, TPM1, ARHGAP18, IDO1, NEMP1, ALKBH3, ACADVL, PKN1, SLCO2B1, DAB2, PSMB8, RSAD2, SLC38A10, LRP12, ATP6AP1, ZNF611, ARAP1, SH3BGR, GLG1, TBXAS1, ARHGEF11, THTPA, FRAT1, CD99L2, CDCP1, HSD17B12, VCPIP1, DRC8, TSPYL6, ZNF700, GM2A, NOL3, ZNF225, ZDHHC14, MAGEA1, KCNK5, WDR26, GYG2, ZNF311, LIMD2, ZNF697, HTR1F, CYP2R1, ALDH5A1, TSKS, GYPB, DNMBP, HARBI1, CTSA, RABAC1, SERPINB9, DDX53, AFP, QSOX1, OR2AT4, SLC1A4, LNPEP, REEP6, MATCAP1, TMEM254, IL17RA, CCPG1, MAP3K5, ROGDI, SPRING1, PLAUR, TMEM98, ZNF347, CD47, RHBDF1, TUBA3C, TMEM260, PJA1, BNIP3L, FUT8, FHIP2B, AGTPBP1, LAMP2, PDLIM1, APOBEC3F, PLCL1, FAM120AOS, RB1, ABHD4, UGT8, ACBD7, STAT6, C2CD2L, ACSS1, HJURP, MEA1, TRIM32, TOP6BL, VAMP1, TEX19, UBE2D4, PPP1R18, ABCC10, STAU2, SORBS1, DERA, VIM, FBXO25, MAGEB1, UTRN, METTL23, COLEC11, SHOX2, SEC14L1, P2RX4, SQSTM1, HSDL1, SEC24D, PPIC, ANXA6, CISH, FKRP, SIPA1L1, FAABTP, MS4A3, DENND6A, TSHZ1, H4C5, EEF1A2, AMPD3, BMPR1A, SP140L, LRCH2, ZNF850, KLF9, ZNF548, ZNF160, ENO2, B4GALT4, GPAT3, BAD, TMEM175, NIT1, TXN, NDN, PECAM1, LSR, ILK, TRAF5, MTM1, TMEM129, TMEM273, USP18, NDE1, ATRAID, NCOA2, C10orf71, HPCAL1, RNF34, HJV, AGPAT1, GNAQ, ZC4H2, CCDC15, DNAJC4, ETV6, CDKN2D, PIP5K1B, SELPLG, SPI1, TGFBR1, USP35, OAZ2, RCN1, SLC39A13, RNF130, TSPYL2, FAM111A, BST2, KIF13A, REXO5, DIRAS1, SLC9A2, PTGES3L, NCK2, RMI2, PFKFB4, MNS1, ANKRD10, ZFPL1, ARHGAP42, INPP1, MMP24OS, ARL4A, ALDH2, NDRG2, LPCAT2, S100A10, PIK3CB, PHYH, TMEM205, ZNF728, SEMA4B, C12orf76, ZNF607, STARD10, CTSF, ZNF280A, ALDH6A1, MYRF, ZBTB1, GPR183, MEF2A, CDC42BPA, RINL, FN1, RAB22A, FOXO3, SPSB2, SP6, SAXO6, BCL2L13, NMU, G6PD, SMPD1, ICAM1, INHA, NFE2L2, CD37, RAB27B, GMPPA, ANKRD55, IL17RC, PIK3R1, IMMP1L, R3HDM2, SPTLC2, ZEB1, PIGP, ARID3B, ZNF440, RIPOR3, KIFC3, ZBTB4, ELK3, CCND3, TFPT, SLC12A7, DYNLT3, WDR5B, ZNF493, ULBP2, B4GALT6, CCM2, PARP14, SPARC, TMCO6, AMHR2, FTL, GDE1, NAGA, TBC1D2, SLC25A29, SESN2, P4HA2, NOTCH1, POU3F2, HOXB3, SLC25A35, YPEL5, DBNL, GLCE, GBA1, STXBP2, DNASE2, DYNLRB1, CKAP2L, COQ10A, IFITM2, ARHGAP24, CLIC1, APPBP2, KLHL24, GALT, TMEM164, OSGIN2, CLDN16, CERS5, IKBKE, CNST, QTGAL, FTH1, LEPROTL1, C3orf18, CFAP20DC, SARAF, ST3GAL4, ECH1, SUN2, SLC2A13, CDC50A, TMEM41A, ZNF765, SLC7A8, H4C12, DBF4B, RMI1, ARHGEF18, SESN1, TUBB2B, DCAF15, MMD, IDUA, IFNAR2, ACTR2, PEAR1, GALNT1, CELF2, RIC8B, PLEKHA4, TRAFD1, IL10RA, PIM2, LAMB1, OBSCN, B4GALT7, WDFY1, C1GALT1C1, ZNF582, SLC25A43, ZNF280B, EEIG1, TMSB15A, CALCOCO1, CIRSR, DIP2A, ACVR1, HEXIM1, PLCD3, CCDC74A, TC2N, SLFN14, CBFA2T3, CBR4, EFCAB10, B3GALNT1, MAGEB6, PSKH1, DSG2, ZNF595, CHFR, MILR1, NAT1, B3GLCT, FKBP14, WBP2, MT2A, KIF7, RILP, TM7SF2, SKAP2, FRYL, ZNF730, ZER1, CENPM, CASP6, RBM43, KANSL3, TAPBP, CD24, ACSM3, CCDC90B, IL10RB, COMMD7, SPRY2, MRTFA, TP53INP2, STN1, ATF6B, ESYT1, TROAP, ZNF211, FNIP1, STX3, GNG12, SOCS6, TMEM107, TCTN2, ITGB5, TM7SF3, HLA-E, ZNF100, TCFL5, TMEM63B, CPQ, PROCR, MSH5, KLHL36, ZNF785, VAPA, HRC, SEMA7A, GZMM, PANX2, ZFAND6, ZFYVE1, CALM1, ARSB, HDHD2, BRIP1, CYBC1, PIAS3, SCARB2, MARVELD1, GLTP, KIFAP3, TOP2A, DHTKD1, NPRL3, STARD3NL, AMIGO2, SH3BP5, ADARB1, PLAU, MAP3K1, ZNRF2, ALDH1L2, HELZ2, RWDD2A, RAB20, CD53, ZSCAN26, GATA5, GYPE, CREB3, IL1R1, UBXN6, CCR7, ZNF844, FAM110A, RND2, APOL1, BRINP3, AIF1, HDAC11, VENTX, SNCA, NPAS1, HIPK3, SOCS5, ABHD15, APLNR, DDAH2, CHTF8, FAM234A, ASAP3, STX7, MAML2, C3AR1, NNMT, LIMK2, PTPRR, TRPS1, TEP1, GOLM1, BTG1, HOXB7, ZNF524, MFSD2B, MAN2B2, GPR160, HS1BP3, SNX19, PARP9, PRMT2, RTKN, PECR, SCLT1, ZNF234, CCDC68, ZNF654, GNA12, TMEM106C, DAP, BSG, ADAMTS14, TBC1D1, CYB5R4, PRKCQ, LMAN2, ZFP90, GPR108, ANKRD27, TMEM150B, TK2, PRIMPOL, PREX1, JUN, TRIM6, PPP1R12A, NAGLU, AHNAK, TTC8, TTC7B, DDB2, PTH2R, CCDC127, ZNF567, RNF24, WDR54, HMGN3, TAPBPL, EDEM2, RALGAPA2, PTPN9, TBCEL, SNX22, E2F7, ZNF708, CDC42EP4, IFT81, GMFG, DDIT3, SPAG6, DAPP1, CLSTN1, SAMTOR, ABHD12, CCS, ESRRB, MSRA, SPPL2B, ZNF76, EXTL3, MAST4, ZMIZ1, ELF4, FLOT1, DAPK1, TMSB10, TMEM65, RHOQ, MAN2B1, SOX5, ABLIM1, IRF1, TBC1D19, AKR1C1, CCND1, TAP1, FOXJ2, ACTR1B, MBTPS2, EHD2, SOCS3, ANKRD33B, CEP68, ZNF140, KIF3C, ZIK1, ZNF417, ZNF12, RRBP1, GABRE, STK11, ATL3, KREMEN1, SNX33, PHLDB1, ARHGEF40, GDI1, KHK, DLX2, ANKRD13A, MAP1S, HARS2, INVS, NCOA1, LRRCC1, DNAJC15, BCAR1, PSAP, ZNF784, KDM6B, MAP4K2, ZNF77, ACP2, NABP1, GSPT2, SELENBP1, DGLUCY, ZSCAN30, IL4R, PLA2G4A, MICU2, GK, PNRC1, ARAP3, APOL6, IL6, ZNF350, RFX2, ZNF256, HAMP, TNNI3, CMTM3, FKBP9, ECHDC3, IGSF8, TUFT1, IGFBP4, ACAA2, TLCD5, MAPKAPK2, SEL1L3, SPTAN1, PHF11, ZDHHC24, SLC39A9, ZFP36L2, CASP10, PIGV, APOE, PIGN, CDC42SE1, FYB1, OSBPL5, B4GAT1, NFU1, CIT, PMS2, ARHGAP4, LAPTM5, PIMREG, FXYD5, UROS, NCEH1, PDGFA, BAIAP2, ITGB1, GALK1, DENND4C, IDH1, FLYWCH2, ORAI3, STX8, METAP1D, VAMP4, CTNNA1, LGALS3BP, CHST12, NBPF15, STX16, NRGN, MYLIP, PLPPR3, WIPI1, IFI35, TBC1D5, EFHC2, GIPR, COLGALT2, MYL6, TRIM68, TAFA2, GNG10, CEP70, PIGT, SERPINI1, SYK, CD69, FAM3A, ZNF883, EZR, WNT5B, RNF103, MAPRE3, RNF181, PTPRH, ZNF701, AK1, LRP10, CFAP36, FNDC3B, WIPF1, FCGR2A, KRT19, IGSF11, LGR4, VPS13C, ANKH, MXRA8, CD22, NPL, ZNF84, GPSM3, GDF15, MINDY1, PMAIP1, SLC16A9, KLF5, WNT3, HBE1, SHLD1, TNFSF10, SLC4A1, LMAN2L, FLCN, SLX4, EMID1, SIGIRR, DUSP10, IL23A, DDX60L, SVIP, CEP164, NEDD4L, TRAPPC2B, COMMD10, STAT2, STAM2, FAM174A, AIFM2, NRBP1, ZNF585A, AIG1, MAGEC2, NECTIN2, STK17B, PRF1, NEO1, DUSP5, GABPB2, EFCAB11, SEL1L, UNKL, KCTD10, PSMB10, XPA, ZNF181, PI4K2A, MAGI3, ZNF823, DIPK2A, HEMK2, SDC3, PDCL, CFAP161, PMP22, TRANK1, CEBPD, ADTRP, BLVRA, BTNL9, ORAI2, CDCA7L, NUDT18, ZNF626, TENT5A, ZC3H12C, ATP6AP2, BTBD2, JKAMP, MAP3K8, COTL1, LIFR, CSTB, PLOD2, TRIM5, PTK7, CPNE8, CFAP210, MGAT3, LGALS1, OPTN, FERMT3, PSME2, RPS6KC1, STX5, PELI2, KCNE3, MBD6, BAMBI, MMAB, EDEM1, ZNF442, FYRD1, ACVR2A, USP44, RING1, CARD19, ERCC1, GMIP, RYBP, ATG13, PLD3, COL4A2, LPXN, ARFGEF1, TRIM38, COPG1, ZNF429, ABHD3, PITPNM1, HEATR6, ANO8, HLA-C, ZBTB38, PTPDC1, UXS1, PEX19, SDHAF4, CAST, MOSPD1, ATF7IP, ECM1, PEA15, KDM3A, ELMO2, ALDOC, PKM, DUSP22, TRIM58, KATNAL1, SELENOT, MAGEH1, TNRC18, ASPH, LRRC56, MARCHF2, GOLGB1, RGS10, EFNA4, MIF4GD, MMP15, SLC48A1, UBE2L6, ANXA5, PHTF1, GALC, COL6A5, CERCAM, KBTBD7, NIPSNAP3A, HACD1, CEP55, TDRKH, ACBD4, FAIM, METRNL, ZNF888, OR2W3, EIF4E3, ZNF358, PCED1A, NKIRAS2, ABHD2, SERHL2, GALNT12, ZNF443, RAB2B, TREML2, NT5DC4, FAM120B, STXBP5, CSRP1, MICALL1, STING1, USP40, TXNDC2, KAZALD1, HDGFL2, EDARADD, EREG, SMARCA1, PLEKHM1, PCMTD1, CDC42BPB, PCK2, THRB, CTDSP1, CKAP2, TESMIN, NATD1, TOR4A, NMT2, PICALM, CD164, NR3C1, TCEAL8, IL18, PALMD, TAC3, IFI6, TOLLIP, SLC17A5, MED20, SPATS2L, CACFD1, ZNF319, IFT57, SLC25A30, ZNF846, PTPN7, C1orf54, SCPEP1, CRYZL1, SERTAD2, PLP2, DUSP9, TCEAL9, ADAMTSL4, COL9A2, TPMT, PTPRS, STAT1, SOD3, KLK13, TBC1D2B, TBL1X, RECQL5, C12orf57, STX17, ZNF615, PPDPFL, RCCD1, RAB13, PFKFB2, PKD2, LHFPL2, ARHGEF39, BLZF1, ZNF717, SOSTDC1, BTK, TM2D2, SULT1A2, MT1A, NDFIP1, ASB9, IL6ST, ELP4, PCED1B, GSN, PSAT1, THAP8, CBX4, MRTFB, GRN, IFIH1, UNC119, APBB3, STAMBP, LBH, ERFE, RBP5, PIR, USP27X, AKR1C3, CTSL, PRSS8, CD55, TBXA2R, SPATA24, RFFL, SH2B3, TNFSF13B, ZDHHC9, KSR1, PBX2, C12orf75, RHOB, SIRT5, ZBED8, TPP1, SCG3, SOS2, VASP, TARBP1, PIK3CA, ZNF44, MFSD6, VWA5A, CCRL2, B4GALT1, SLC66A3, RFPL4B, ID2, DNASE1, PHF2, ACADS, KIAA0040, FN3K, DDIT4, B2M, ULBP1, ZNF557, SMAD3, ZNF395, AGO4, CDKN1A, WDR88, PIK3CG, ZNF222, SMUG1, NINJ1, RAB6B, NAA40, SMPD2, GDF11, SUMF1, PLAG1, ORMDL3, ZNF518B, ANKRD13D, EPB41L5, SUMF2, TM9SF1, CST3, TEAD2, NELFE, KDM1B, ABHD8, CUL9, VAT1, BRI3, RBM11, ENTPD4, RAB29, SPDYC, ACOT13, ANKRA2, PAQR8, CDKN3, CHD2, PHGDH, SOS1, TMEM127, CTNNBIP1, INAFM1, CD82, HACD2, PSENEN, TMEM141, GPR107, KCTD18, ANGPT1, MOCS1, SMIM3, CHMP5, KLHL5, RAB5B, JUP, ZKSCAN3, FBXW4, GKAP1, RP2, LYL1, RAG1, CUL7, PPP1R26, CYB5A, PPARA, STARD8, INPP5D, ID3, ST3GAL2, BIRC2, GJD3, CYTH2, GRAMD2B, DEUP1, OBSL1, ULK1, CHMP6, IFNGR1, HAGH, OGFOD3, NUDT6, PDLIM7, SNTA1, ARL6IP1, LTBP1, TRAPPC6B, BOK, TNFAIP2, RHBDD2, TMEM106B, NHSL3, ZFP30, NEIL3, IL13RA1, SLX4IP, RAI14, COPA, SUPT20H, PSMB9, MANBA, PROS1, CLSTN3, C21orf91, SNX24, AMOTL1, FADS1, TGOLN2, ASAH1, SRD5A1, RPL39L, FMNL1, CTSB, SLC23A2, RASA3, MAN2A2, RNASE1, ALAS2, IFT70A, ZNF792, SIDT2, ALG10, MIEF2, CCR10, CADM4, MPZL3, COBLL1, ITGBL1, SH3BGRL, EXOC2, STON2, ZNF430, CANT1, MEF2C, AP3B1, TMCC2, SWI5, NINJ2, ATF7IP2, CTDSP2, S100A4, STAR, SLC44A1, MAN2A1, SMAGP, IL18RAP, LLGL1, TCN1, NQO1, ZNF416, CFAP263, RPS27L, IRF7, GPR180, STC2, RNF13, PLEKHA2, ZNF75D, MSMO1, LRRC8C, WDFY3, SLC9D1, SLC9A6, ANTXR2, ZDHHC17, GAB2, KHNYN, SGK1, C8orf88, MAP7, RENBP, ETV1, SUCO, TXNDC16, CASP7, VMP1, LACTB2, ZNF718, NBDY, APLP1, ARL6IP5, NKAP, RNF213, ZFYVE16, UBASH3A, RNF141, BTN3A1, HMBS, STK17A, NRG4, ADAM9, DBI, GAS6, SNX16, LDLRAP1, CYB561D1, ACOT8, TCN2, DNAJC1, CAPG, SAXO2, TMEM135, TRADD, STK38L, CHRNB1, TPST2, BCKDHB, NES, PDE3B, CD3D, UQCC2, WAS, DCLRE1C, PIP4P2, NFE2L1, SAP30L, SLC10A3, CAMK2N1, CTDSPL, MEX3B, SLC35F6, YPEL3, E2F1, ATRN, AKR1E2, MTFR2, SALL2, ZNF780A, TM4SF19, EXT2, RNASEL, CELSR2, SLC44A2, ARHGAP5, MYEOV, CLDN12, KIAA0513, CXCL2, CTSH, CPEB1, CORO2A, MON2, CHMP2A, SUSD1, TUBA1A, KDELR3, CCDC80, ZNF808, HOXB9, TACC1, SQLE, CTSZ, ZNF670, ZNF28, ZNF783, BTN2A2, SELENOM, DNAL4, CLTCL1, FDXR, CD80, MBNL2, TWSG1, BMP2K, ZFYVE28, ADAM10, PLGRKT, H2AC13, TMEM116, DOK4, ZNF841, INPP4A, TMEM14A, DOK1, POLD4, MSRB2, DSN1, MEGF9, FHL3, KIF13B, PTGDR2, PGAP6, SNX10, DGKD, NFE2, SEPTIN6, KCNJ16, SPMIP3, HPGD, DEXI, SFXN5, P2RX6, APOL4, KLF6, INPP5A, TRMT2B, APOBEC3G, RAB32, SEPTIN5, TANC2, TUBB2A, PPCS, TCIRG1, FUT1, DGKQ, PLPP6, OSTF1, DHX32, ARSA, SLC37A1, RABGAP1L, CMPK2, GDPD5, LAPTM4B, CCDC167, COL18A1, IFI16, ZNF681, CMBL, PRKAR1A, P2RY1, IFIT3, HSPA1L, ETV3, MACC1, PCGF3, FADS3, LMBRD1, ZSWIM6, COQ5, ZNF652, JARID2, CD63, ZNF530, ZBTB43, SLC2A3, TMEM74B, NPC1, H1-10, GABRQ, DENND10, TMED1, IL18R1, FBXL17, TGIF1, RFLNB, PKP2, BBS10, ATP6V1B2, ACER2, LPIN3, ARHGDIB, ZNF189, TMEM263, TMSB4X, SIAE, ZBTB41, COPB1, MR1, ZNF432, APAF1, CRIPT, FAM50A, PLAGL1, TMEM54, NAPG, ABRACL, NR2F2, HPS5, PPM1H, BLOC1S1, FNBP1, ARMCX1, DYSF, ZCCHC24, CDC25C, MARCKS, H2AC17, FZD7, CCDC136, KRT12, ZNF45, VCF1, C1RL, NECAB1, HDGFL1, SYT10, GRIN2D, LIMS1, CERK, SNAP29, ATP6V1D, ZNF101, SMYD4, EAF2, FCHSD1, CCNYL1, DEF6, GLOD5, SESN3, RGS12, RNF19A, SYNJ2BP, IL20RB, TBCK, THBD, MTURN, RHOBTB1, GABARAP, RAPGEF2, TFE3, DMTN, SAMSN1, ARL8A, GGCX, FAM131A, TP53I13, YIPF5, TRIM25, ZNF26, PABIR3, HEXD, MICAL1, ZMYND11, DLC1, HOXD13, REST, TEAD1, GBGT1, TDRD7, C1orf198, PFKL, GTPBP8, IRF2BPL, ADORA2B, ABI2, HSPA13, CD33, TTC31, PPARD, MEAK7, GABBR1, PIF1, STIM1, SERPINB1, BRCA1, RDM1, ITM2B, NFIL3, ETV5, CLCN3, TRAPPC1, DSTN, GLA, BHLHE40, MBOAT7, RTN2, STOM, PLTP, ZNF91, VPS37A, ZDHHC2, CCHCR1, IDH2, NEDD1, ARFGAP3, TSPAN31, TINF2, CMAS, TIMP1, ARHGEF6, RNF170, MADD, LNX1, VANGL2, MORN4, TLR6, CLEC2B, ZNF69, FOLR1, PRSS16, TSPAN32, GOSR2, LGALS3, LYZ, PYGB, GPD2, NBPF9, TRIM8, BSCL2, N4BP2, PBXIP1, TPST1, ADI1, PLAC1, KCTD2, DCP2, HGSNAT, PXMP4, GFPT1, ZXDC, CARD11, SEPSECS, RNF187, ATP1B1, GDF2, TGFB1, CDKN1C, SEC23A, NEU1, ZNF525, NIBAN1, SIL1, SPECC1L, LAPTM4A, RNASEH2B, PJA2, ANKRD9, SAYSD1, MFGE8, POC5, WASHC3, ARMCX3, HPS3, CLIP1, RCOR2, MEIOSIN, GOLGA6L9, SLC36A1, ZNF418, SLC46A3, DZIP3, ZFPM1, CCDC50, COMMD1, ANK3, PPP1R3E, SPMIP4, CXCL8, TNFAIP8, ZFAND3, MCRIP1, TLN1, C3orf52, CAPN1, MRC2, TIPARP, HABP4, DMBX1, TMEM94, CPAP, AGA, TBC1D13, CAMSAP2, GIPC1, POLA2, REN, LPAR2, IQGAP1, ZNF816, GGT7, RABEP2, MGST2, TNFRSF10B, GPRASP2, PRTFDC1, RHOG, MPDU1, HSD17B7, TP73, TAMALIN, ITM2C, ARF3, BRPF3, STAC3, ABCB6, GCHFR, NUCB1, ZNF300, ZNF671, FNDC4, RCSD1, MTA3, IQGAP3, PTPRJ, ZNF782, AQP10, OSGIN1, TSG101, VCX3B, ACTN4, MGST3, ADAM19, ZNRF1, PARP4, S100A6, EFHD1, CGRRF1, SAT1, SERINC1, FLNB, OS9, REX1BD, ALDH1A1, ASRGL1, G6PC3, CAVIN2, WIPF2, PIKFYVE, H2BC8, RAB8B, DYM, SPRY4, CCDC69, SLC39A11, PDE11A, SANBR, RAP2B, USP11, PINK1, PAIP2B, CRPPA, ADA, ZDHHC13, KCNJ8, CBLB, CSF1, ZC2HC1C, FZD4, APOBR, SGPL1, COL15A1, VAMP8, ILRUN, KAZN, THPO, ZNF93, SDSL, ATOSA, MYCL, LRG1, COX18, SDCBP, ZNF43, TNFSF9, P2RX1, TMEM256, VCX3A, ZNF200, MLC1, BCL2L1, CREB3L1, ZNF569, ZNF226, PHF7, PLIN3, RRAS, UGGT1, CBX5, ZNF83, EVI2B, TOR1B, ZNF776, S100A11, FAM234B, BEX2, SNCG, LPIN2, SURF1, KLHDC8B, MAG, LMF2, RALGPS2, CD276, POGLUT3, TRIM11, ID1, SPAG16, PLXNA1, SLC26A1, IL2RG, ATOSB, SCAND3, LPAR5, IRF2, PHACTR2, ZNF572, NPTN, ZNF780B, ZDHHC4, TRIM45, BBC3, MBOAT1, DGCR2, TLE2, RNASET2, R3HDM4, FAT1, ST8SIA6, NAV1, DSTYK, TNKS, GGH, PLAAT3, FMR1NB, ZNF711, TMEM234, FBXL20, GDA, SSH1, ZNF134, SLC35D2, GTF2E1, UCP2, NAAA, CREG1, KIAA0232, PRKCB, SAMD5, HES1, PCYOX1, PPP1R15A, DBNDD2, RCOR3, SPAG4, CCDC97, PPP1R3D, UEVLD, ZNF486, SULT1A1, MAPRE2, HAUS4, PYCARD, STX4, F2RL3, FOXL2NB, PGPEP1, NOD1, ERBB2, SKIL, ARHGAP12, HELQ, TMUB2, VIPAS39, BACH1, ANXA2, SWAP70, LGALS8, STAP1, SRC, SIX5, ZNF865, TOR1A, DPY19L1, SMYD3, TOM1, ARHGAP21, OST4, TP53INP1, ZNF117, GPR158, USP51, CDIPT, MDK, MAGI1, ITSN1, DOCK2, UBE2A, FOS, ZNF646, TES, SMOX, ODF2L, SEZ6L2, ATPAF1, WSCD2, TALDO1, VRK3, FAM114A1, DLK1, RAB3IP, ALG10B, GTSE1, GNAI2, ERRFI1, RUSF1, SLIT2, ZBTB10, GLRX, DNMT3A, BBX, PLEKHO2, IER3, DACT3, AURKC, TRIB2, ADAT1, PAK1, USP20, PSD4, DCHS2, SOCS7, PDZD11, TMBIM1, DSC2, CENPA, CLDN7, CYRIA, SELENOP, PIGC, NTRK1, SOCS2, SLC45A3, ZNF513, NCSTN, MT1X, LYPLAL1, C3orf38, ZNF10, LYSMD1, ANKEF1, AGPAT4, MYO6, FLOT2, GAS2L1, VPS8, CDC14B, HEPH, ARHGAP1, C1orf116, FAM171A1, IFT38, GLCCI1, SRGAP2, CFH, TNFRSF1A, RUNX1, SUSD3, MSANTD3, ATF3, PPP1R3B, GFOD1, ZNF184, ITGA5, RNF144A, MOAP1, C6orf62, NDRG1, VASN, CTSD, ZNF136, RCBTB2, TNXB, SERINC5, ALDH16A1, DCUN1D3, ST3GAL5, MOSPD2, SSH2, ZNF772, IGF1, APH1B, ZNF813, KRT8, PTPRC, EPOR, H3C2, CASS4, SOAT1, ZKSCAN4, TSPAN5, NBPF12, CSRNP2, RBCK1, SEC61A2, CYSTM1, GRAMD4, SPTBN1, PM20D2, ALS2, TMCC1, C11orf21, ASIC4, TTPAL, ZNF529, NMI, ANKRD50, H2AC11, ZBTB37, SLAMF6, CPD, GAREM2, GSTO1, NETO2, PTTG1IP, ACTR10, HECA, TMEM250, CORO1B, CD99, DCBLD1, VOPP1, ZNF641, ZNF268, ZNF75A, ZNF275, NEMP2, HOXB2, EXOC3L4, MYO18B, PBK, ITGAV, FER, ERV3-1, CDK19, DNAJB2, PCNX4, ACSS2, SNPH, PSEN1, TECPR1, PNMT, MERTK, PXN, SIPA1, CD84, PIP5K1C, AMZ2, PIM1, RAB12, SPANXD, SLC26A2, LAMTOR1, ZNF616, MAGED2, TOR2A, KYNU, TMPRSS4, BEND7, CXXC5, FYN, FZD2, SLC6A19, NFATC1, MCAM, SLC35A5, BTBD3, DOK2, TENM1, NT5C2, SLC5A3, MAN1A1, SMCO4, HMGCS1, FBXO30, RESF1, VEPH1, HIPK2, CALCOCO2, ANO9, PKIG, TTLL7, GBE1, CMTM6, ABCA2, C1orf74, TAX1BP3, DES, PACSIN2, ZMAT3, AREG, ZNF585B, FBF1, SOCS1, SFR1, RALB, ZNF619, ZNF253, SGPP1, METTL25B, SCN9A, EMP3, TMEM158, PTGS1, CD83, SNX29, WT1, TAP2, HOXB5, RIT1, VEZT, XXYLT1, NEK7, H2BC21, MAGEC1, ZNF112, PEPD, TIPE1, CEP131, ARHGAP25, CPNE2, PGR, ZNF227, DNASE1L1, SLC25A21, TEX9, LASP1, PANX1, ARPC5, PHACTR1, KLHL22, APOBEC3B, STEAP1B, SCRN1, SLC44A5, ENOX2, ABRAXAS1, ZNF304, ACSL1, RASGRP4, CYB561, CLTA, LIPH, ANXA9, SLC40A1, XPR1, ADGRE5, SERPINH1, TMTC2, ANKS1A, MYB, HIRIP3, PPP1R27, EME1, AAMDC, NIBAN2, VCL, ATP2A3, ZNF551, PHETA1, ZNF329, ABCD1, RRAGA, NSUN3, AKR7A2, GPHRB, GNS, FAM91A1, TNFAIP1, CTSS, IGSF3, GABARAPL1, PAGE5, HTATIP2, NUCB2, SAT2, PIGG, ZNF391, AKR1C2, IQSEC2, DGCR6L, INPPL1, BBS12, RAB31, TMPRSS11F, SMAD6, GRAP2, HLTF, RAB11FIP4, CYP3A5, DOK3, TMEM87B, NIN, SAMD9, SH2D2A, APPL2, C11orf68, NKX3-2
Column: DataSheet9.xlsx-Upregulated-KO_RNA-Seq; DataSheet6.xlsx-Intersection_FC_1_2_padj_0_05-Upregulated
Caption: Click here for additional data file

Genes (107): SESN2, CD53, LMNA, NEU1, SAT1, TCIRG1, GPR108, TMEM127, YPEL5, SLC1A4, LGALS1, MGST3, PI4K2A, DUSP10, PLP2, PAN2, CYTH2, FAM111A, LGALS3, PGPEP1, WBP1L, RGL2, FMNL1, SKAP2, BBC3, P2RX1, SLC17A5, WBP2, CD63, WIPI1, FNIP1, TMEM87B, FLCN, MSMO1, CREBL2, STX5, GSN, IER3, CTNNBIP1, BRI3, STIM1, MICAL1, AHNAK, MR1, SQSTM1, G6PD, RAPGEF2, IDH1, CAPG, WSB2, ZCCHC24, IL10RA, MMAB, TRIM38, STAT2, ZER1, NAGK, DDIT3, CDKN1A, BHLHE40, IRF1, MOSPD2, ABHD4, METTL25B, DDAH2, LPAR2, KCNE3, KHNYN, DBI, NPC2, KIF13B, ANXA5, CDK19, SQLE, CTSD, CDKN2D, PSAP, IQGAP3, ASAH1, THAP8, HGSNAT, RCBTB2, STARD4, SKIL, KLHL24, SIDT2, AGO4, RRAS, BNIP3L, APOBR, CSRNP2, TRIM5, PBXIP1, HAGH, TOM1, MAGED2, LRP10, NFIL3, TNFAIP3, DDIT4, TPP1, ACSS2, HLA-E, ORAI3, SMPD1, NRBP1, RIT1
Column: DataSheet9.xlsx-Upregulated-交集-108
Caption: Click here for additional data file

Genes (228): MEX3A, RAC3, RPUSD2, PSME3, TCP1, YDJC, MAK16, DDX21, RBFA, BYSL, MIEF1, ZNF398, NUFIP1, TFB2M, ALG3, RCC2, DNAJA3, CCT5, RPL22L1, MRPL4, RITA1, RBM25, WDR77, SAPCD2, TIMCC, NLE1, FKBP4, PGAM5, DDX19A, MRPL42, SLC5A6, ETF1, ZNF696, TBX1, NAT10, CCT3, EXOSC5, KAT2A, IPO4, MRPS17, TSFM, AGPAT5, DNAAF2, ATAD3A, HNRNPAB, WDR46, UTP23, SYNGR3, KLF16, PTMA, NAA15, RPUSD4, NKRF, DHX37, CLNS1A, UMPS, DKC1, SLC35F2, FARSB, NOC2L, SURF6, SLC25A38, SOX12, FARSA, RAN, SLC38A5, PRSS21, NDUFAF4, MTPAP, SRM, MRTO4, CEBPZ, NBN, GRWD1, MRPL34, PPA1, POLR3H, COA7, NOP56, WDR12, POLR3K, PPAN, SET, NR1D1, GAL, UTP15, TSR1, ZNF142, NHP2, RPIA, CCT2, ALDH1B1, PTCD3, RPP38, SLC17A7, NOLC1, MRPS2, HEATR1, CHERP, DPH2, NOP14, PRMT5, STMN3, SNRPC, UQCC4, POLR1E, PRPF19, RPS26, NOTUM, IMP3, UBE2G2, ODC1, DHX33, POLR1C, TUFM, MMACHC, SOD2, WDR43, RBM3, MAT2A, NRARP, UTP14A, UTP18, EIF3B, WDR74, PA2G4, PDCD2L, ADSL, IFRD2, ALKBH2, IMP4, ZNF581, COPS2, MRPS34, METTL8, SERBP1, SLC18B1, MRPL32, KTI12, CCT6A, PPAT, RRP12, LAP3, LTV1, NOL6, SLC39A4, FLAD1, RPL36A, TFAP4, SNRPD1, RANBP1, DDX28, MRGBP, RSL1D1, NOP16, UCK2, MRPL20, NME1, PRMT1, NOP2, SYNCRIP, UNG, HSPD1, SLCO4A1, TNPO2, AFMID, TOMM40, EXOSC2, CCT8, PUS1, NOB1, EXOSC7, GNL3L, CCDC86, CENPV, PAICS, EIF5B, CUL4A, B4GALT2, ENOPH1, HSPE1, TRMT6, RRP1B, RRP15, KBTBD6, ZNF296, HNRNPU, FBXO45, UTP6, TRMT11, DCTPP1, EIF5A, SF3A3, GPATCH4, PNO1, TRMT61A, NOM1, AK2, LETM1, GATC, SLC25A22, EFTUD2, NIFK, KCNH2, URB2, KPNB1, GTPBP3, MEIOB, SRSF7, ZNF770, YRDC, CDCA7, GTPBP10, C1QBP, RRP9, RPL7L1, BAG5, ZNF485, LYAR, CLUH, NAF1, CHCHD10, UBIAD1, NIP7, WDR4, TRNT1, CNBP, TCF3
Column: DataSheet10.xlsx-K562-Intersection-229
Caption: Click here for additional data file

Genes (31): GAL, AK2, FKBP4, NBN, AFMID, SLC39A4, TOMM40, ALDH1B1, UBE2G2, TFAP4, DHX33, SLC17A7, RPIA, PGAM5, B4GALT2, CUL4A, PPA1, SNRPD1, ETF1, RAC3, SLC38A5, UNG, NR1D1, TCF3, PSME3, FLAD1, PRMT1, AGPAT5, KAT2A, SOD2, HSPD1
Column: DataSheet10.xlsx-KEGG-GeneSymbols
Caption: Click here for additional data file

Genes (23): BOP1, WDR77, NOP56, HSPD1, DHODH, PRMT5, PPAT, JUN, UMPS, LDHA, UTP14A, MYCL, CLNS1A, PAICS, MYCN, NUCLEOLIN, WDR43, IER2, EMG1, GEMIN4, IMP4, FKBP4, EGR1
Column: DataSheet11.xlsx-Sheet1-Unnamed_1
Caption: Click here for additional data file

Genes (1074): TFB2M, FAN1, TRIP13, SAC3D1, DHX35, MYC, BCAS2, CRBN, CCN1, DDX28, POLR1H, B4GALT2, C12orf43, TBCCD1, FIP1L1, PSMG3, MRPS5, CNBP, ZRANB2, STMN3, NDUFAF8, DTWD1, RP9, RMDN3, RPS6KB2, CARNMT1, ZFYVE19, PER1, SAPCD2, POLE3, MTERF4, TXN2, GALK2, PIGW, RLIG1, ZCCHC10, PRMT5, PNO1, SMS, SLC2A1, KLHDC4, XRCC6, VKORC1, DMAP1, NKAPD1, MSH2, UBE3D, CCND2, TYW3, TIMM50, RRP1B, MTRR, WARS2, DHX57, PCCB, TEX30, NDRG3, SSRP1, LMTK2, NCBP2AS2, IQCB1, KTI12, RANBP1, PTRH2, RPF1, RSKR, RPL26L1, FASTKD3, WDR77, NXT1, ZNF689, MRPL45, TMEM69, UPF3A, PGAM1, PEF1, DNAJC7, NOP10, GABPB1, MRPL47, FBXO45, DDX10, AGO3, ELOVL6, PDIA3, RRP1, RPP38, FAM89B, USPL1, TUBGCP5, TRMT6, NSMCE2, BCCIP, EIF2AK4, ZNF22, PIGS, DHX36, MTSS2, CLNS1A, TMX1, SOX12, TGS1, USP36, PRKRIP1, URB1, POU2F1, EMC7, TIMCC, TLCD3A, GADD45GIP1, PDZD8, ERICH1, GMNN, DDN, TMOD3, NIP7, WDR18, CDV3, EIF4G1, CDK5R1, YARS1, PPA1, FXN, POLR3H, OMA1, CCDC6, ZFP64, SLC25A33, AKAP1, MRPS9, ILF2, SHLD2, DYRK2, TFR2, MRPL32, MRPL3, FASTKD2, DNAJC12, MIX23, CSE1L, SVBP, SKA3, BRIX1, GALNT6, RPL23A, SNIP1, RER1, ATAD3B, SRSF1, DIS3, PSMD3, CIPC, CD320, WDR35, TSFM, RPIA, MMACHC, RPL35, ASCC1, NAE1, RPL12, CDK2AP1, LRFN4, ZFYVE9, NTMT1, NAP1L5, POLR1E, ALDH18A1, CCT7, TSLIG3A, RPUSD3, ZNF830, IGF2BP2, TRMT61A, ALG3, PTBP2, MIPEP, PIGBOS1, TBL1XR1, CMSS1, CDC20, ZNF428, MTMR4, MRPL38, ALKBH2, TNRC6A, LYAR, KPNB1, MCM2, NOC2L, TRMT10C, MED24, SRP14, CSK, CDK11B, ACACA, CRLF3, PHF13, TAF4, IGF2BP1, NMD3, EFTUD2, MRPL40, C17orf58, RPUSD4, PAK1IP1, XPO5, KLHL21, RPL24, THOC1, MTA2, TGFBRAP1, XPO4, PEX12, URB2, KICS2, RRN3, MED27, CCAR1, BEND3, LRRC47, ZNF581, POLD3, FLAD1, TRMT112, GTF3C4, PIDD1, GEMIN5, ARMC6, MAPK11, PFDN4, APOM, INTS2, BMS1, SET, SLCO4A1, GRWD1, HSPA4L, METTL3, ANP32B, ARL3, PLPBP, MREG, BAHD1, KNOP1, QSOX2, MRPL15, STK11IP, CLP1, PITX1, NME2, NSUN6, GINS3, EIF1AD, DHX34, NPM3, TRNT1, MEAF6, AKIRIN1, GPATCH4, ABCF3, POLR1D, YBEY, KBTBD6, PDPR, SLBP, MRTO4, CINP, SIRT1, BCS1L, CRCP, ADCY3, COCH, ZNF512B, LCMT2, PRMT6, CYFIP1, RBM26, CTDSPL2, DNAAF5, METAP2, CCDC137, GNL3L, UBE2O, NAA50, KARS1, NUP88, PLCG1, MTX2, CCDC86, EAF1, UQCC6, UMPS, CCT2, RMND5A, NGDN, EIF4A3, DLAT, GLMN, NDUFAB1, UBIAD1, CLPX, RBM14, TSR1, NUDC, DCPS, SARS2, SNRPD1, GAR1, BLOC1S6, KATNBL1, AVEN, NELFA, ELOA, APTX, DPH7, MKLN1, DDX31, USP10, TIPIN, TFRC, UTP25, MRPS21, CYB5R5, EXOSC2, DNAJC8, FCHSD2, NOL8, MRPL9, MCAT, PLCXD1, DHX37, SRRD, EMC4, TBX1, MRPL41, PIK3R4, MRPL50, PNPLA4, CPSF6, CDC6, TEF, MAPK6, LEO1, RAD18, IMP4, PRPF38A, SRRT, ZFP1, DPH5, LSM12, RRP36, TSEN54, COA4, NOP14, VHL, SAFB2, ANP32A, RRP7A, DUS1L, MRPL2, RPS19BP1, MRPL49, PPRC1, COPS2, CCT3, UNG, TOMM22, TMEM62, QTRT2, AHCY, PRPF4, RIOK1, GTPBP4, ACTR5, ZMYND19, EIF3J, NEK6, RPL7A, DIXDC1, TRMT44, PAFAH1B2, RSL1D1, DDX19A, BUB1B, ASB6, CSKMT, PRPF31, CEP83, LIG3, PWP1, TMEM201, VWA8, YWHAG, NR6A1, CHD7, ADCK2, HSPD1, PRPF6, PSMB5, EFHD2, PSMD5, PMM2, COA7, KIF9, PTS, FBXO4, CHPT1, POLR3K, EIF4E, LUC7L, MYO19, STEEP1, TNFRSF10A, PRELID3A, CCDC32, RAC3, SRSF11, TATDN3, APBA2, EIF2B3, LUC7L3, DHODH, TKFC, PPIP5K1, MRPL42, TTC4, ZNHIT2, AASDHPPT, WDR5, CPOX, RINT1, EBPL, NFRKB, DNAAF3, AQR, FBRSL1, PHB1, ESF1, PPAT, FUBP1, TXNL4A, NKRF, MRM3, EIF2B2, MRGBP, DPP7, RFC2, ZSCAN29, PNP, SUPV3L1, STIP1, BTBD1, AIRIM, SDHB, PDCD10, RFC3, RPL32, STARD7, TXLNG, MCM5, ISCA1, NAA25, SMIM13, LRRC59, WDR43, ZNF496, ELP5, DDX55, NDUFV1, IDH3A, THG1L, HMGB1, DOHH, ALG1, CDAN1, PINX1, ANKRD40, TUBD1, URM1, TMEM87A, MAPDA, SLC35F2, DDX21, RAD51, GNL2, PPARGC1B, CEP152, SF3B2, NSUN2, RPUSD2, CTU2, LETM1, LYPLA2, DPM1, SCYL1, ATP11C, PCNA, ZNHIT6, HSD17B10, NCS1, ODC1, POLR1G, MRPL21, NOC4L, SLC5A6, NUP93, DDI2, LEF1, SMC5, NUFIP1, ECD, TRMT1, MPZL1, MED19, UTP18, PUS3, VPS4A, NR2C2, UAP1, CDC7, SURF6, TRUB2, ZNF202, SCAI, KNSTRN, TGIF2, SMYD5, CHAC2, TIMM21, NFS1, UTP11, TAF5, EMC3, ALKBH8, GOT1, EIF4A2, SORD, ALKBH5, GTF3A, PRPS1, MORC2, STEAP3, ZNF254, MED6, MAP4K5, TOE1, THAP4, MRPL27, FARSB, ZNF770, SLC7A5, RSL24D1, NLE1, ZNF639, METTL6, C19orf53, RTF2, GNB1L, PARP2, LRRC40, CEBPZ, LSM10, MRPL58, SKP2, SSBP4, RTF1, AMPD2, GART, EIF2B5, ABCB7, KXD1, NGLY1, BRCC3, LSG1, SRI, SLC38A5, HK1, DNAJC2, ECI1, MRPL37, NDUFA5, AEN, AK4, TAF12, ZSCAN21, ELOF1, GOT2, SSB, BAG5, NME1, SCMH1, ZBTB2, IGHMBP2, UTP20, PTPN2, PES1, RCN2, OGFOD1, RCC2, CCDC47, GOLGA8B, NIFK, WRAP73, TCF3, PNN, ZNF561, UBR1, OXSM, RNF8, ECSIT, PEX3, IFITM1, ZNF644, TFDP1, PRMT7, TMEM97, ENDOG, CUL4A, RRP15, MTF2, ARPP19, DCTPP1, MARCKSL1, BKGD, KIF21A, LRRC42, GCDH, DNA2, ZCCHC3, WDR76, ZNF584, GATC, NUDT5, BLMH, MTERF1, GTF2F2, SLC9B2, ANAPC13, LSM1, BRMS1, EXO5, NDUFAF1, SPG21, HSPA14, ZSCAN25, ABCE1, LRP6, SGTA, PIGM, ARGLU1, INO80, SNU13, DNAH14, TP53BP1, TUFM, BCAT1, GTPBP3, ANKLE1, RRP12, MRPS12, EXOSC9, CD2AP, U2SURP, GLS, PKN3, GFM1, CCDC25, PUSL1, ZBTB44, DDX18, MGA, PLA2G12A, RPL9, NOP2, ZNF251, TRIM14, C1orf52, FAM174C, STAG1, ELP1, NFKBIB, TRMT10A, COASY, TRPM7, SLX9, ATXN7L2, SSX2IP, TRIT1, ACOT7, PAICS, MRPL4, TAMM41, BRD7, CHORDC1, SDR39U1, RPL35A, PDF, ALYREF, SEPTIN9, MRPS30, SNRNP25, MFSD11, INF2, WASF1, NAA20, SETD6, CENPX, RARS1, RSAD1, FHOD1, BYSL, DNMT3B, FDXACB1, SRM, POP7, GCSH, GATAD2A, QTRT1, THUMPD3, AP4E1, MAK16, MPHOSPH6, NAF1, CTXN1, HTRA2, RFX7, SLC27A4, ARHGAP11A, KPNA4, CSPP1, RABEPK, CTNNAL1, LRRC58, THUMPD2, ELOVL1, C9orf40, USP7, MPI, TATDN2, TOMM70, CHEK2, SETMAR, EDRF1, MTX1, COG2, AATF, TIMM8B, OIP5, CDK8, PPP1R14B, MRPL36, NOA1, RFC4, PSME3, EEF2KMT, RCC1L, MRPL20, CLN8, PGBD4, LTO1, SMARCE1, BCAT2, MRPS15, NUP85, ZNF800, ATAD3A, PSMB3, NR1D1, ZC3H15, MCM4, TMEM120B, SIAH2, PARP1, SLC16A1, NCAPD3, IPO5, UBE2V2, CACTIN, ENOPH1, SFXN1, TMEM222, SSR3, DMAC1, MRPS23, SEC13, RBM28, ZNF48, DPH3, WDR74, SACS, PDCD2L, RBM19, MRPS2, POFUT4, CDR2, TIMM44, POLR3D, PRPF19, POLR2E, MARS2, AGPAT5, CYB5D2, DNTTIP2, NIPA1, TTC9C, MRRF, KCTD9, SLC25A12, HDDC2, TUBGCP4, MAIP1, ZDHHC18, PARG, EEF1AKMT4, WDR59, PUS1, IPO4, ITPR3, TSLIG3B, SMARCD1, SKIC8, TLE3, SHMT1, UBXN8, KAT5, SMIM10, SLC25A19, ENTR1, TWNK, RSRP1, TAF1A, GNPDA2, SZRD1, KCNH2, ICMT, IDH3B, UTP14A, EID1, LSM6, NLRP2, NASP, WDR46, RPRD1B, FAM162A, CLK3, RPL7L1, DDX24, KCTD15, C9orf85, NDUFS8, CAMKMT, EXOSC6, NIPA2, TYMS, EIF2S1, TOMM5, HMGN5, VPS18, IBA57, PGAM5, ATP5PB, MAFK, DHDDS, MATK, ZC3HC1, NOC3L, CENPV, ADSL, NPR2, EBNA1BP2, PHF14, UPF1, RIDA, ZNF587B, SDHD, AFMID, KDM1A, ALDH1B1, SF3B3, WDCP, SECISBP2, IARS1, CHCHD4, DDX27, CCDC138, POLR1B, TFIP11, RAD54L, PCLAF, ELAC1, SERF2, CLPB, PRR3, CEP290, ARL13B, PUS7, MLX, NCBP1, MARS1, MRPL48, PUM3, EEF1E1, EIF3I, WDR4, RPS3, ZCCHC17, MALSU1, MACROD1, JAGN1, CDK12, MAGED1, DDB1, NOAZFP, PRKD2, MRPS22, LAS1L, KNL1, KAT2A, STK40, AARSD1, GOLGA8A, NUP133, NOL11, NSUN4, DNAJC17, DHCR24, SNRPA1, TMEM70, NSRP1, PGAP2, MKRN3, ASPNAT, MFAP1, LDHB, UBE3A, AFG2B, POLRMT, MRPL11, SIGMAR1, MRPS7, OAF, CKB, RPAP1, RRS1, TFDP2, TMX2, PMPCA, IMP3, POLR2C, CBX6, TYRO3, SPRED1, COMTD1, AMER1, IREB2, FLVCR1, LIN28B, AUNIP, SRSF2, DUT, TBC1D4, TMEM209, OXCT1, ITGB3BP, TAF4B, DUS3L, NTHL1, NOL10, EMC6, NAA15, HSPA8, STAT5B, HSPE1, SNRNP40, RBBP8, NUDT21, VAC14, UTP4, NUP153, TSEN2, ICE1, RPL7, TAF1D, LRRC57, MRPS25, TNPO1, DPH2, TBKBP1, CISD3, GPN2, SURF2, NOB1, NELFB, HS2ST1, DXO, MRPS26, RPL21, TSPAN4, C1QBP, FBXL15, TARDBP, EME2, METTL16, USP8, EIF4EBP1, POLR1C, TMEM33, GEMIN7, RNPS1, MOCS2, F12, DNAJC19, TPP2, HERC2, TRIAP1, PRR7, SLC25A17, ZNF485, PPAN, ERCC6L, ASNSD1, MIMS1, TARS3, COX5A, DDX56, AGL, ATP5MC1, HAUS2, RBM17, NOL6, PPIH, DUSP14, TMEM38B, PCID2, SLC39A14, PDP2, ZNF30, CDK5RAP1, RAB35, SRPRB, WDR3, RCC1, ANAPC2, DCUN1D5, POLR2H, CCNDBP1, NDC1, PHF5A, SGSM2, UGCG, C9orf78, METTL8, TGDS, EEF1AKMT1, POLR2F, WDR75, REXO4, NOP56, TOP1, BUD23, UTP3, EHD4, LYPLA1, HMGA1, DPAGT1, PELP1, DDX23, NOL9, LRIG2, NSMCE3, TSN, RWDD3, CDC26
Column: DataSheet6.xlsx-Intersection_FC_1_2_padj_0_05-Unnamed_2
Caption: Click here for additional data file

Paper: PMC9634663 (part 6 of 8)
